Source: Rummagene, which extracts columns of genes from supplementary tables. Genes are given as human symbols even where the study used another organism, and not in the table's order.

Genes (12): CDKN1B AKT1 CDH1 ALK ARID1A ASXL1 BCOR APC BRAF GALNT14 CDKN2A ATM
Column: cancers-15-03101.pdf-2-Unnamed_0

Genes (12): KRAS ERCC4 FGFR1 EGFR KDR EP300 KIT FLCN KMT2D KMT2A ITK FGFR3
Column: cancers-15-03101.pdf-2-Unnamed_3

Genes (13): SMARCB1 PTEN TSC2 NTRK1 PTCH1 TERT RB1 PPARG SETD2 PIK3CA NTRK3 STK11 PDGFRA
Column: cancers-15-03101.pdf-2-Unnamed_6

Genes (5): DICER1 CREBBP CSF1R CHEK2 DNMT3A
Column: cancers-15-03101.pdf-3-Unnamed_0

Genes (5): MET NOTCH1 MEN1 MSH2 NF1
Column: cancers-15-03101.pdf-3-Unnamed_3

Genes (10): KMT2D KRAS NF1 PTCH1 CHEK2 PIK3CA TSC2 BRAF DICER1 TERT
Column: cancers-15-03101.pdf-4-Unnamed_1

Paper: PMC10296723
